Paper: PMC8253816
Gene lists read by software from the paper's tables and supplementary files (Rummagene). Names were converted to human gene symbols, whatever the organism studied; row order is not kept.

Column: 41467_2021_24373_MOESM9_ESM.xlsx-Figure_6-Unnamed_2
Genes (15): ACTL6A, ARID1A, ARID1B, ARID2, BCL7A, BCL7B, BICRA, BICRAL, BRD7, BRD9, DPF1, DPF2, PBRM1, PHF10, SMARCD1

Column: 41467_2021_24373_MOESM9_ESM.xlsx-Supplementary_Figure_7-Unnamed_2
Genes (12): ARID1A, ARID1B, ARID2, BCL7A, BCL7C, BICRA, BICRAL, BRD7, DPF2, PBRM1, PHF10, SMARCD1
